Paper: PMC11231366
Gene lists read by software from the paper's tables and supplementary files (Rummagene). Names were converted to human gene symbols, whatever the organism studied; row order is not kept.

Column: 41598_2024_66662_MOESM3_ESM.xlsx-Table_S1-Four_cell_death_related_gene_markers
Genes (248): ABCC1, ACSF2, ACSL3, ACSL4, ACVR1B, AIFM1, AIFM2, AIM2, AKR1C1, AKR1C2, AKR1C3, AKT1, AKT2, AKT3, ALKBH7, ALOX12, ALOX12B, ALOX15, ALOX15B, ALOX5, ALOXE3, ANO6, APAF1, APIP, ARHGEF2, ATF3, ATF4, ATG5, ATG7, ATM, ATP5MC3, BAD, BAP1, BAX, BCL2, BCL2L1, BECN1, BID, BIRC2, BIRC3, BMAL1, BNIP3, BOK, BRD4, CA9, CAPN1, CAPN2, CASP1, CASP10, CASP3, CASP4, CASP5, CASP6, CASP7, CASP8, CASP9, CAV1, CBS, CD14, CD44, CDKN1A, CDKN2A, CDO1, CFLAR, CHAC1, CHMP5, CHMP6, CHP1, CHP2, CHUK, CISD1, CISD2, CPTP, CS, CSF2RB, CTSG, CYCS, CYLD, DDX3X, DFFA, DFFB, DHX9, DNM1L, DPP4, EGFR, EGLN2, ELAVL1, EMC2, ENDOD1, ENDOG, EXOG, FADD, FADS2, FAS, FASLG, FH, FTH1, FZD9, G6PD, GCH1, GOT1, GPX4, GSDMA, GSDMB, GSDMC, GSDMD, GSDME, GZMA, GZMB, HEBP2, HELLS, HIF1A, HMGB1, HMOX1, HSF1, HSPA5, HSPB1, IDH1, IFNG, IKBKB, IKBKG, IL1A, IL1B, IL1R1, IL1RAP, IL3, IL3RA, IPMK, IRAK1, IRAK2, IRAK3, IREB2, IRF3, ISCU, ITPK1, KEAP1, LAMP2, LONP1, LY96, MAP3K14, MAP3K5, MAPK1, MAPK3, MIOX, MLKL, MT1G, MT3, MTDH, MUC1, MYB, MYD88, NAIP, NCOA4, NF2, NFE2L2, NFKB1, NFKBIA, NFS1, NGF, NLRC4, NLRP1, NLRP3, NLRP9, NOX4, NQO1, NTRK1, OTUB1, PANX1, PEBP1, PELI1, PGAM5, PGD, PHKG2, PIK3CA, PIK3CB, PIK3CD, PIK3CG, PIK3R1, PIK3R2, PIK3R3, PIK3R5, PJVK, PML, PPIF, PPP3CA, PPP3CB, PPP3CC, PPP3R1, PPP3R2, PRDX6, PRF1, PRKAA1, PRKAA2, PRKACA, PRKACB, PRKACG, PRKAR1A, PRKAR1B, PRKAR2A, PRKAR2B, PRKX, PROM2, PTGS2, PYCARD, PYGL, RB1, RBCK1, RELA, RIPK1, RIPK3, RPL8, SAT1, SCD, SESN2, SLC1A5, SLC25A4, SLC40A1, SLC7A11, SOCS1, SPATA2, SQSTM1, SRC, STAT3, TF, TGFBR1, TICAM1, TICAM2, TLR3, TLR4, TMBIM4, TMEM123, TNF, TNFAIP3, TNFRSF10A, TNFRSF10B, TNFRSF10C, TP53, TP63, TRAF2, TRPM7, TSPO, UCN, VDAC2, YBX3, YY1AP1, ZBP1, ZEB1, ZFP36

Column: 41598_2024_66662_MOESM3_ESM.xlsx-Table_S2-Gene_symbol
Genes (141): ARG1, B2M, BTLA, BTN1A1, BTN2A2, BTN3A1, BTNL2, BTNL8, CCL11, CCL16, CCL17, CCL18, CCL20, CCL21, CCL22, CCL25, CCL28, CCL3, CCL5, CCL7, CCL8, CCR1, CCR10, CCR2, CCR3, CCR4, CCR5, CCR6, CCR7, CCR9, CD226, CD247, CD27, CD28, CD58, CD70, CD80, CD86, CSF1, CSF2, CSF2RB, CTLA4, CX3CL1, CX3CR1, CXCL10, CXCL11, CXCL12, CXCL13, CXCL14, CXCL16, CXCL6, CXCL9, CXCR3, CXCR4, CXCR6, EGF, EGFR, EPOR, FAS, FASLG, HAVCR2, HLA-A, HLA-B, HLA-C, HLA-DPB1, HLA-DQB2, HLA-DRB5, HLA-E, HLA-F, ICOS, ICOSLG, IDO1, IL10, IL10RA, IL10RB, IL11, IL12A, IL12B, IL12RB2, IL17B, IL17D, IL17RD, IL18, IL1A, IL1R1, IL21R, IL22, IL24, IL26, IL27, IL2RA, IL2RB, IL2RG, IL32, IL33, IL34, IL4R, IL5, IL6, IL7R, IL9R, LAG3, LAIR1, LTA, PDCD1LG2, PDGFC, PDGFD, PDGFRA, PDGFRB, PF4, PPBP, SLAMF1, TAP1, TAP2, TGFB3, TGFBR1, TGFBR2, TGFBR3, TIGIT, TMIGD2, TNF, TNFRSF13B, TNFRSF13C, TNFRSF14, TNFRSF18, TNFRSF4, TNFRSF8, TNFRSF9, TNFSF13, TNFSF13B, TNFSF15, TNFSF18, TNFSF4, TNFSF8, TNFSF9, TPO, VEGFA, VEGFB, VEGFC, VTCN1, XCL1

Column: 41598_2024_66662_MOESM3_ESM.xlsx-Table_S5-The_gene_sets_of_tumor_immune_circulation
Genes (186): ARG1, ARG2, ATP8A2, B2M, BAGE, BCL10, BTLA, BTRC, CARD11, CCL20, CCL3, CCL5, CD101, CD247, CD27, CD274, CD28, CD3D, CD3E, CD3G, CD4, CD40, CD40LG, CD70, CD80, CDC34, CHUK, CSK, CTAG1B, CTAG2, CTLA4, CUL1, CX3CL1, CXCL10, CXCL16, CXCL9, CXCR3, EDNRB, ENAH, EVL, FBXW11, FYB1, GAGE1, GRAP2, HAVCR2, HLA-A, HLA-B, HLA-C, HLA-DPA1, HLA-DPB1, HLA-DQA1, HLA-DQA2, HLA-DQB1, HLA-DQB2, HLA-DRA, HLA-DRB1, HLA-DRB3, HLA-DRB4, HLA-DRB5, HLA-E, HLA-F, HMGB1, ICAM1, IDO1, IFNA1, IFNG, IKBKB, IKBKG, IL10, IL13, IL1A, IL2, IL4, INPP5D, ITGB2, ITK, LAG3, LAT, LCK, LCP2, MAGEA1, MAGEA12, MAGEA3, MAGEA4, MAGEC2, MALT1, MAP3K7, MICB, NCK1, NFKB1, NFKBIA, PAG1, PAK1, PAK2, PAK3, PDCD1, PDPK1, PIK3CA, PIK3CB, PIK3R1, PIK3R2, PLCG1, PLCG2, PRKCQ, PSMA1, PSMA2, PSMA3, PSMA4, PSMA5, PSMA6, PSMA7, PSMA8, PSMB1, PSMB10, PSMB11, PSMB2, PSMB3, PSMB4, PSMB5, PSMB6, PSMB7, PSMB8, PSMB9, PSMC1, PSMC2, PSMC3, PSMC4, PSMC5, PSMC6, PSMD1, PSMD10, PSMD11, PSMD12, PSMD13, PSMD14, PSMD2, PSMD3, PSMD4, PSMD5, PSMD6, PSMD7, PSMD8, PSMD9, PSME1, PSME2, PSME3, PSME4, PSMF1, PTEN, PTPN22, PTPRC, PTPRJ, RELA, RIPK2, RPS27A, SELE, SELL, SELP, SEM1, SKP1, SSX2, TAB2, TAP1, TAP2, TGFB1, TNF, TNFRSF14, TNFRSF18, TNFRSF4, TNFRSF9, TRAF6, TRAT1, UBA52, UBB, UBC, UBE2D1, UBE2D2, UBE2N, UBE2V1, VASP, VEGFA, VSIR, VTCN1, WAS, XAGE1B, ZAP70

Column: 41598_2024_66662_MOESM3_ESM.xlsx-Table_S6-The_gene_set_of_Radiosensitivity_signature
Genes (30): ACTN1, ANXA2, ANXA5, ARHGDIB, CAPNS1, CBR1, CCND1, CD63, CORO1A, CXCR4, DAG1, EMP2, HCLS1, HTRA1, IRAG2, ITGB5, LAPTM5, MYB, PFN2, PIR, PKM, PTMS, PTPRC, PYGB, RAB13, RALB, SCRN1, SQSTM1, TWF1, WAS

Column: 41598_2024_66662_MOESM3_ESM.xlsx-Table_S7-CSC_surface_marker
Genes (37): ABCB5, ABCG2, ALCAM, ANPEP, B3GALT5, CD24, CD34, CD44, CD55, CD9, CD96, CRIPTO, CSF3R, CXCR1, CXCR4, DLL4, DPP4, ENG, EPCAM, FUT4, HAVCR2, ICAM1, IL3RA, ITGA6, ITGB1, KIT, LGR5, MCAM, MME, MS4A1, NCAM1, NGFR, NOTCH2, NOTCH3, PODXL, PROM1, THY1

Column: 41598_2024_66662_MOESM3_ESM.xlsx-Table_S8-The_gene_sets_of_ten_oncogenic_pathways
Genes (329): ABL1, ACVR1B, ACVR2A, ADAM10, ADAM17, AJUBA, AKT1, AKT1S1, AKT2, AKT3, ALK, AMER1, APC, APH1A, APH1B, ARAF, ARHGAP35, ARRDC1, ATM, AXIN1, AXIN2, BRAF, CBL, CBLB, CBLC, CCND1, CCND2, CCND3, CCNE1, CDK2, CDK4, CDK6, CDKN1A, CDKN1B, CDKN2A, CDKN2B, CDKN2C, CHD4, CHD8, CHEK2, CIRSR, CNTN1, CNTN6, CRB1, CRB2, CRB3, CREBBP, CSNK1D, CSNK1E, CTBP1, CTBP2, CTNNB1, CUL1, CUL3, DAB2IP, DCHS1, DCHS2, DEPDC5, DEPTOR, DKK1, DKK2, DKK3, DKK4, DLK1, DLL1, DLL3, DLL4, DNER, DTX1, DTX2, DTX3, DTX3L, DTX4, DVL1, DVL2, DVL3, E2F1, E2F3, EGFL7, EGFR, EIF4EBP1, EP300, ERBB2, ERBB3, ERBB4, ERF, ERRFI1, FAT1, FAT2, FAT3, FAT4, FBXW7, FGFR1, FGFR2, FGFR3, FGFR4, FHL1, FLT3, FNTA, FNTB, FRAT1, FRAT2, FZD1, FZD10, FZD2, FZD3, FZD4, FZD5, FZD6, FZD7, FZD8, FZD9, GRB2, GSK3B, HDAC1, HDAC2, HES1, HES2, HES3, HES4, HES5, HEY1, HEY2, HEYL, HIPK2, HMCN1, HRAS, ICMT, IGF1R, INPP4B, INSR, INSRR, IRS1, IRS2, ITCH, JAG1, JAG2, JAK2, KAT2B, KDM5A, KEAP1, KIT, KRAS, KSR1, KSR2, LATS1, LATS2, LEF1, LFNG, LGR4, LGR5, LIMD1, LLGL1, LLGL2, LRP5, LRP6, LZTR1, MAML1, MAML2, MAML3, MAP2K1, MAP2K2, MAPK1, MAPK3, MAPKAP1, MDM2, MDM4, MET, MFAP2, MFAP5, MFNG, MGA, MLST8, MNT, MOB1A, MOB1B, MRAS, MTOR, MXD1, MXD3, MXD4, MXI1, MYC, MYCL, MYCN, NCOR1, NCOR2, NCSTN, NDP, NF1, NF2, NFE2L2, NOTCH1, NOTCH2, NOTCH3, NOTCH4, NPRL2, NPRL3, NRARP, NRAS, NTRK1, NTRK2, NTRK3, NUMB, NUMBL, PDGFRA, PDGFRB, PDK1, PEA15, PEBP1, PIK3CA, PIK3CB, PIK3R1, PIK3R2, PIK3R3, PIN1, PLXNB1, PORCN, PPP1CA, PPP2R1A, PSEN1, PSEN2, PSENEN, PTEN, PTPN11, PTPN14, RAC1, RAF1, RAPGEF1, RAPGEF2, RASA1, RASA2, RASA3, RASAL1, RASAL2, RASAL3, RASGRF1, RASGRF2, RASGRP1, RASGRP2, RASGRP3, RASGRP4, RB1, RBPJ, RBPJL, RBX1, RCE1, RET, RFNG, RHEB, RICTOR, RIT1, RNF43, ROS1, RPS6, RPS6KA3, RPS6KB1, RPTOR, RSPO1, SAP30, SAV1, SCRIB, SFRP1, SFRP2, SFRP4, SFRP5, SHC1, SHC2, SHC3, SHC4, SHOC2, SKP1, SMAD2, SMAD3, SMAD4, SNW1, SOS1, SOS2, SOST, SPEN, SPRED1, SPRED2, SPRED3, STK11, STK3, STK4, TAOK1, TAOK2, TAOK3, TCF7, TCF7L1, TCF7L2, TEAD1, TEAD2, TEAD3, TEAD4, TGFBR1, TGFBR2, THBS2, TLE1, TLE2, TLE3, TLE4, TP53, TSC1, TSC2, WIF1, WNT1, WNT10A, WNT10B, WNT11, WNT16, WNT2, WNT3A, WNT4, WNT5A, WNT5B, WNT6, WNT7A, WNT7B, WNT8A, WNT8B, WNT9A, WNT9B, WTIP, WWC1, WWTR1, YAP1, ZNRF3
